Paper: PMC12574161
Source: Rummagene, which extracts columns of genes from supplementary tables. Genes are given as human symbols even where the study used another organism, and not in the table's order.

Column: 13287_2025_4605_MOESM2_ESM.pdf-2-NEFM
Genes (37): SNAI2, CXCR4, NEFL, TBX6, NT5E, ALPL, CD63, FRZB, CDH5, PDGFRB, WNT11, PDGFRA, CD81, ROR2, ETV1, SIX2, AFAP1, CD200, TGFBR3, NOTCH3, FZD7, POU5F1, ITGB1, SLC14A1, ENG, ADD3, NGFR, FGFR1, CD9, ESM1, SUSD2, CD44, ITGA2, MSX2, ADAM10, PODXL2, ENTPD1

Column: 13287_2025_4605_MOESM2_ESM.pdf-2-Unnamed_0
Genes (21): BDNF, EGF, TNFAIP6, BMP4, STC1, BMP2, FGF2, VEGFA, LIF, CNTF, GDF1, IGF1, PIGF, VEGFB, FGF12, BMP7, TGFB3, HGF, TGFB1, FGF18, FLT3LG
